Gene lists read by software from the paper's tables and supplementary files (Rummagene). Names were converted to human gene symbols, whatever the organism studied; row order is not kept.

Genes (8): SLC16A11, SLC16A10, SLC16A12, SLC16A9, SLC16A14, SLC16A7, SLC16A13, SLC16A2
Column: v1.xml-Table_1-Protein

Genes (14): SLC16A7, SLC16A4, SLC16A2, SLC16A8, SLC16A5, SLC16A3, SLC16A10, SLC16A6, SLC16A9, SLC16A14, SLC16A11, SLC16A13, SLC16A12, SLC16A1
Column: v1.xml-Table_1-Gene

Paper: PMC5533588
